Paper: PMC4671683 (part 4 of 5)
Gene lists read by software from the paper's tables and supplementary files (Rummagene). Names were converted to human gene symbols, whatever the organism studied; row order is not kept.

Column: pone.0144409.s010.xlsx-TotalRNA_RestvAct_ASGenes-symbol; pone.0144409.s010.xlsx-TotalRNA_RestvAct_ASExons-symbol
Genes (2029): CD72, RWDD3, ZNF341, CKLF-CMTM1, DOCK2, CCDC88C, STK4, MADD, CDV3, TIAL1, WARS2, RPE, CAMK1D, PPOX, TPR, STAT3, DDB2, OGG1, CALHM2, ARMC6, MCU, THUMPD2, PEX2, DCTD, RABGAP1, ZNF638, MSL2, RLF, CCDC180, NMT2, BATF, SYNRG, SETMAR, GABPB2, ADCY7, KIAA0319L, NTMT1, AP1G2, PLGRKT, ZC3H12C, SAP30BP, TMC8, SERF2, EHBP1L1, DERL2, GLIPR1, LCMT1, CES4A, CCT4, SLC26A6, MAPK8IP3, CAMK1, POC1B, EXOSC9, POLL, VDAC2, FHIT, ZNF592, MTMR4, CEP128, UBE2J2, ZMIZ1, SACS, XRRA1, VPS45, ZNF395, COPS7B, PRKAG1, ACCS, SMC1A, PSMD6, NEDD1, TAPBPL, SERPINB6, KRIT1, CCNY, ARHGEF7, NAT9, ME3, COPE, SLC38A9, EMG1, FBLN7, SIDT1, ENTREP3, MTA1, COP1, SPATA13, RFFL, MACF1, PAOX, UBL7, SYNGR2, FAM219B, ZNF800, MUC1, GSKIP, RUFY3, SUPT3H, CCDC59, RSF1, SFI1, ZDHHC20, MCFD2, TPRA1, ATP8A1, FAM111A, RBBP7, XPNPEP1, RECK, C2CD5, ATP5PB, DNMT3A, RPL32, ERICH1, IFITM1, ZFYVE19, PIP5K1C, PGAP2, RBM42, LGALS9, MBNL1, MCM9, DOCK10, PTPRE, TCTN1, ELF1, MROH6, SARAF, ATP13A3, MTR, BATF3, STRN3, APOM, RPS6KA2, PDCD6, XRCC6, PGM3, MIX23, NLRP1, EXD3, ATXN7L1, PDP1, BORCS7, ARAP2, C6orf136, VHL, PTPA, PRC1, METTL8, PSMA6, ATP13A1, PORCN, UBOX5, CARD8, LRSAM1, RPS25, RPAP3, OSBPL3, IL2RB, LAS1L, HAX1, SLC2A3, STAM, GPI, VEZT, NEIL1, SPIDR, PPP2R5A, ARFGAP2, NAA35, COX4I1, PLD3, TBL1XR1, ITFG2, EIF2S2, CASP9, ARL13B, RAPGEFL1, TMEM260, SCMH1, CAMKK2, PRDM1, COLQ, FGF11, LONP2, DGUOK, SLC25A29, DNAJC8, DTL, NUSAP1, FNIP1, ARHGEF2, MUSTN1, PRRC2C, EZH2, PPP4R3A, FDFT1, NOP9, CLDND1, CCDC163, DAP3, CPNE2, LYAR, TGFB1, ATP8B2, TBCCD1, LAMP2, LUC7L2, TNFRSF11A, DUSP16, GM2A, MICAL1, USP37, SNED1, PSMA1, RASA3, MED14, TAGLN2, AKAP8L, MBIP, VPS52, FNBP1, GNAI2, SMARCAL1, PFKL, SGPL1, LPIN2, GNAS, TM6SF1, CASP8, TAB1, RHOG, SECISBP2, NCOA4, SMC4, DARS1, CAPN10, SEC23B, RAD54B, LARP1B, RHEBL1, MYO9A, TRAF2, AARS2, CEP250, SEC31A, HNRNPD, ADA, WWC3, RCOR3, ALKBH3, ATG4B, ARRB2, PCNT, ANK3, JPT1, ADGRE1, FHOD1, FLAD1, ADGRL1, ADAT2, EXO5, ACACB, SH3YL1, SAMD4B, SURF4, MTHFSD, DMAC1, RCAN1, SP140, ATP5IF1, CARMIL2, PTPN18, BBS4, ATXN7, FKBP5, DLST, HELQ, TMEM9B, PACRGL, PREB, CMTM7, CXorf65, WDR1, URGCP, FBXO3, CCDC88B, FHIP1B, SFMBT1, INPP5K, KDM6B, TRIM73, TCP11L2, PRORP, DLG3, ENOSF1, RC3H2, ARFIP1, TMEM87B, BBS12, SLFN11, METTL21A, CSGALNACT2, SDF4, TAMM41, SEMA4F, LCP1, CPT1B, PCNX2, NISCH, NSRP1, PRR5L, WASHC5, CSNK1D, MED28, BMP2K, NAP1L4, BRD10, TFG, DPY30, IFT27, BRD9, GNB1L, UBA1, SLC35B3, ADD1, HOOK2, WARS1, NDUFB8, ZNG1F, ARHGAP15, RIC8B, NBEAL2, GSS, ELP6, ZNF248, UPK1A, MFSD12, INPP4B, PHOSPHO2, SLC67A2, BBS7, ORMDL1, TK2, ZUP1, RNMT, RFESD, CELF2, SH3TC1, MCRIP2, TBC1D9B, PTPN2, TMEM69, GUK1, DMC1, ZFAND6, ZWINT, TPI1, CD47, DGLUCY, TSNARE1, POMK, ZDHHC16, DIP2A, ZNF207, KLHL42, TMEM91, SUN1, PAM, TMEM42, ERV3-1, DNAJC14, ERI2, CCDC97, LDLRAD4, RNF8, MACROH2A1, MRPS2, RBM4, GBP2, HSPA1L, HACL2, GPR19, PLPP5, BCL2L13, ZNF449, PLSCR1, MASTL, SPN, FAM221A, SHFL, CD6, TFCP2, FAM204A, PFKFB4, SINHCAF, PARP9, BLOC1S5, SEC16A, TNIP1, NGLY1, EMILIN2, DNHD1, CEP120, CARNMT1, YY1AP1, TRIM52, FDPS, MAPK12, SLC35G2, HM13, SRBD1, LRBA, TMEM273, CHURC1-FNTB, MMS19, TRMT2B, BTN3A1, ABCC1, LNPK, RABL2A, GOLGA8A, SH2B3, HTRA2, WIPF1, BKGD, TMEM63A, ITGB1BP1, CDC42SE1, LITAF, TMEM123, RUNX3, MTNAP1, RNF207, CAPN7, METTL14, POU2F2, AACS, ANKRD36, TACC3, TCF25, ZKSCAN8, AP1S2, CNTRL, LMAN2, RER1, PHLPP2, ZNF212, BPTF, SNX19, RALGDS, PRKAR1B, B2M, ITGB7, CKAP5, NKTR, LAIR1, CD44, UBAP1, TSC22D1, GNPAT, ZNF263, UNC13D, RBM14, POLR3C, NCALD, BSG, PSMB9, ZNF789, HINT1, S1PR1, C2orf42, SEMA4B, PVR, ZNF786, RAP1A, RIF1, IFT25, HDAC7, GDPD5, MTERF4, FTH1, CEP43, VPS13A, MKNK1, RBM5, SOCS7, PLS3, ASCC3, TAF4B, SLC35H1, FBH1, DHRS4, PSMA2, ARHGAP32, FNTA, BBLN, RB1CC1, TUBA4A, TTC14, OBSCN, D2HGDH, GAK, DHX30, EME1, EEF1D, ABHD16A, ADPGK, GRK5, CCDC77, OXCT1, SMIM19, NAT1, STK10, SEC31B, DZIP3, SRSF4, MATK, ZNF213, ZBTB25, NARF, UQCRH, PKIG, USP46, CDCA7, SZT2, PRDM15, GLUL, MTHFD1L, LRR1, FBXW5, TMEM63B, PICALM, SGO1, RCSD1, PSME1, ZNF518A, IMMP1L, SFXN2, OFD1, DYNC2I1, PHF3, BCLAF1, ESCO1, SEC24B, MX2, ORC4, KLC1, ZAP70, PABPC4, SEL1L3, NCAPD2, MTURN, MELK, GGT1, TRPM7, LETMD1, PPIL2, INTS6, TUBGCP3, PDE4DIP, IL18BP, CHD1L, FAM135A, PLAGL1, ARIH2, ZNF282, KIAA1671, CHEK1, KCNAB2, CREB3L2, CFDP1, GLS, NECAP2, SETDB2, KIAA1191, CRACR2A, NSL1, CEP55, REXO2, IMPA1, ASNS, RMDN1, CALU, LIMA1, UBA3, PDIA5, ACADVL, LAPTM5, TNNT3, PCED1B, TSC22D4, FAM107B, CRYBG2, DNAJC21, EIF5A, MIB2, LRRC37A2, STRADA, CD96, UBR1, TSPAN14, LAT2, GZMB, KDM4A, PLEKHN1, TCF3, NCOA1, RBM39, DAD1, CHID1, MITD1, CCDC7, MYO18A, MAEA, RPS24, NAA16, MIB1, IGSF9B, MAPKAP1, CCDC51, RAB27A, SNX13, PTPRC, SPART, JMJD7, ANAPC7, KMT5B, HSD17B8, PPIP5K1, SMARCD3, GLT8D1, BTN2A2, ILK, RNASEH2B, UNKL, NAB1, GOPC, DROSHA, CA5B, KMT5C, RNFT1, DNASE1, PPA2, PTDSS2, PHYKPL, SMARCAD1, CCDC32, SAMD10, STK25, WSB1, TAPT1, CTNNB1, KANSL3, EMP3, SKP2, PXN, ATP5PF, ZNF875, ANKRD39, CCDC66, NTAN1, LPXN, NDUFS8, TSLIG1, MAP2K3, FAM13B, SIGIRR, TFDP1, TTC13, LTA4H, TBC1D1, PCOLCE, UROS, ATAD5, SLC25A36, SP140L, TSEN2, TBC1D5, TC2N, SIKE1, SLC50A1, YEATS2, FBXO32, IGFLR1, ZNF219, ENTR1, C19orf38, MRM2, LTN1, CDK12, CERS4, THEMIS, MCOLN2, NUMA1, ARRDC2, BTN3A2, DNAJB14, FAM13A, OSBPL9, CCDC18, NUDT22, CIB1, TMBIM6, SLC35F3, PML, PRR14, PARP14, SLC43A3, TNFSF8, KBTBD4, MRPL35, ITIH4, ENO2, PLA2G6, NREP, ZNF197, GORASP1, JAML, P2RX5, ZKSCAN5, SH3BP2, FIS1, HSD11B1, YPEL5, NUP210, GRK2, OXSR1, GALK2, L3HYPDH, TPRG1, CDC42SE2, ING4, ELMO2, ATAD3B, KIAA0586, PTPMT1, CCDC138, PIP5K1B, MAPDA, MAGED1, MAPK8, SIRT2, ZNHIT1, VCPKMT, CHD2, GLB1, PCBP4, MSMP, CDK10, MAX, ANKHD1, TGFBRAP1, PDXK, GPR171, THOC3, NSMCE4A, SLU7, RGS12, SEC24C, CENPH, NKAP, JARID2, STAT6, SIL1, LTO1, CLIP1, ZBTB17, KCTD20, SPEN, MEGF6, C1orf159, DCTN3, CNOT9, NDUFC1, ZFAND1, NR3C1, MAP4K1, NRN1, MYO15B, CLASP1, FBXO43, GPR65, AGRN, BMAL2, RPS6KA5, KLHL3, ABRAXAS2, APH1A, ST3GAL1, TCAF2, DNAAF5, RAB8B, SCRIB, LSP1, VEGFA, LZIC, CD46, SNRNP70, GABPB1, DYRK1A, MGAT4B, SEC14L2, PHKA2, ILF3, CDKL1, HEMK1, OARD1, ARHGEF18, GPR68, ARHGAP30, VGLL4, PXYLP1, CLN6, KLF13, PEX26, TRAPPC11, RAD51C, APOBEC3F, RPS15, JKAMP, CUZD1, FAN1, PLEKHA4, TARS2, OTUD5, BANP, PLXNB2, FANCI, NIPA2, RANBP3, EIF4G2, DOK5, ICE1, BORA, PARG, ASCC2, CCDC88A, BACH2, MBTPS2, IFT80, BFAR, RHBDF2, PDE6G, FXYD5, GATAD2A, MUTYH, GSK3B, RSRC2, AKNA, CAPN3, TMEM267, CPNE7, RALY, KIF23, CD8A, SLC35E2B, C14orf93, MAN2B2, MAP4, TRAF3IP3, HLA-F, UBR4, SYNGAP1, MAP4K4, ACAD8, OGA, NFATC3, YWHAZ, ANKHD1-EIF4EBP3, CC2D1B, NUP43, ZNF544, TMEM50B, CMC1, RPL37, PPM1N, ITGB2, ALAS1, ARID5B, DIAPH1, RAC2, GPR137B, FLOT2, SLC25A13, KNTC1, DIAPH3, DHRS12, GGCT, LIMS1, DTX2, COPS3, CCDC90B, ZNF682, PTGER2, ATP2C1, MTA3, CDC25B, RNF14, HIVEP2, MTCP1, RNF121, POT1, ETV7, TRAPPC8, CCNI, ANKFY1, RYR1, RBM26, ZNF83, PIGO, LRRFIP1, HENMT1, TMSB4X, TRPC4AP, RBM41, PUS7L, SENP6, C3orf18, LRRC34, CSGALNACT1, CPTP, CTSB, CDAN1, HCLS1, AHCYL2, MRPL52, SLC11A2, PKD2, TIMM10B, NAGPA, LPCAT3, TM7SF3, BUB1B, ABI1, SREBF2, TNFAIP8, MYL6B, EMC8, LPAR2, DLGAP5, EVL, EHBP1, DENND10, AFG2B, PHF19, AMMECR1L, LAMTOR4, TAF9, RNF34, FYN, LIMK2, TPCN1, FAM76B, CTDSPL2, EIF3C, BCL2L11, ZMYM5, ACIN1, MGAT1, SRRM2, ZNF586, PDCD4, NFATC2, RBM12, ASB2, RELCH, BCL2, RASGRP1, NT5M, ATXN7L2, UBE2D3, LUC7L, ARMC8, C1RL, HHLA2, ZSCAN32, STIMATE, ABCD4, ATOX1, ACSS2, DHDDS, ISCU, ACP5, QPRT, MARK2, PARP15, CCP110, TFDP2, ACBD4, PICK1, ZBED11, MCF2L2, LYRM1, MAMLD1, PTCD2, RGS19, SACM1L, PTPN4, ATF7IP, FCGRT, ZNF680, PFKM, UCHL5, DCXR, AGO3, CCDC125, RTKN2, AGO2, GGT7, UBASH3A, CDC27, CCNT2, PPWD1, LEO1, ETF1, MFF, DCUN1D4, CDK11B, DGKD, MECP2, AMPD2, ATXN2L, B9D1, AHRR, OSBPL8, ZNF189, DNAJB2, HMOX2, PITPNB, RBBP4, WDR25, WDR45, POLDIP3, ENO1, SLC35A3, GOLGB1, FPGS, MECR, SSR2, SDF2, KGD4, ITGAL, CANX, HIVEP3, PTPN22, THAP4, VDR, MAGI1, GIT2, HNRNPUL1, H2BC11, BLTP1, ANKRD28, GRK6, CAST, RPS3, IL32, RERE, TASOR2, CARM1, CEP83, PITPNM2, FOXN3, ANKRD11, TPM1, PANK4, PRDM2, AFDN, CLPTM1L, SPHK2, FCSK, MAP3K4, ZIK1, PYHIN1, ZNF484, NDUFB5, PDPR, SUGP2, PCNP, ELL2, C11orf58, ZNF302, DRAP1, SLCO4A1, ACAD10, PNRC2, EDEM1, DAPP1, S100A4, NFKBIB, FANCA, NAXD, MAPKAPK5, ZRANB1, RACGAP1, NUP50, MRPL14, ALDOA, SMUG1, HAUS4, SLC16A10, CUL4A, LRRC37B, E2F3, ZBTB49, FOXN2, CARD19, PDCD10, KDM5C, RBM48, PIK3CB, RRM2, IRF3, GIMAP2, PILRB, HARS1, COL18A1, KCMF1, PTPRA, CYLD, BCL2L1, EIF2A, PTCD3, SLC25A45, ZNF611, RNF122, NR2C2AP, STX10, TAF6, C5orf34, ATP5MK, FOXRED2, ZNF41, MRPS21, HMBS, PMF1, NACA, GGPS1, RNF31, ESYT2, WIPI2, TMBIM4, GCH1, RNF19A, SVBP, MATR3, IQCB1, TNIP3, CFLAR, SLC43A1, FBLN5, ZNF384, ATM, BECN1, ATP6V1E2, NBN, BIRC6, KCTD7, CEP44, NFATC1, HMBOX1, MAST4, CHMP7, MYO19, HGSNAT, SUMF2, CYBA, IKBKB, SNAPC3, SYMPK, ENTPD6, NFIC, DDX50, ASPM, EZR, TMCO1, IL12RB2, RCE1, BAZ1A, RPTOR, ARHGDIB, KRAS, NUCB2, RIC1, ARHGEF1, ERAP1, HDAC4, LSM5, TOX2, MTSS1, CUL1, TMEM62, ESPL1, NDUFS6, FURIN, FAM209A, ZNF644, CRAT, MYOM2, ANKRD10, DDX39A, PSMD7, RBM6, FAHD2A, MED15, CPEB2, FBXL12, UTS2, CDKN2D, INSL3, ITK, AEBP2, FERMT3, NEK3, TCEA3, FIRRM, RNF115, GFI1, IMMT, P4HB, USP30, FUBP3, HDAC8, HPCAL1, CRBN, ZNF584, SPTAN1, SLC20A2, SH2D3C, ASAH2B, WRNIP1, METTL23, MRPL23, SMAP2, ZNF446, NOP58, DNM1L, ARID5A, CLSTN3, TMBIM1, PAQR8, SLC38A10, MPZL3, FUOM, CLEC2D, CTHRC1, FAM193B, ZNF862, ZNF304, TRIM66, N4BP1, PDE6B, CCDC57, RTN4, TTC3, COQ8B, SLC9D1, MROH1, HP1BP3, SIRAL2, CCDC107, ANKRD36B, ITSN2, SEMA6C, CABIN1, MAST1, RNF32, PITPNA, GOSR2, ADRM1, DNAJC7, LIMD2, TEX30, CASP8AP2, ANKMY1, PTEN, HACL1, ARL16, VTI1A, NSD2, MYL6, GNG2, DCAF5, PYM1, SIK3, F5, MLXIP, SMCHD1, ADNP, NEDD9, EED, GLYCTK, RUFY1, PDE4A, KAT6A, CHD3, TRABD2A, SLC66A3, TMEM161B, CAMK2D, IKZF1, FANCG, CNNM2, MEMO1, SKAP2, RRN3, HERC6, GPN2, ANKRD37, TAF1D, RAD51B, AMZ2, CYFIP2, CTNNAL1, PARP12, AAK1, NADSYN1, GET1, DOK2, LENG8, RHOT1, CUL7, ADARB1, DDX39B, ZNF512B, PSME2, ZZZ3, PTK2B, RBL2, ZNF529, SLFN13, PUS1, ISY1, WAC, NABP1, KCNIP2, RECQL, METTL1, CXCR3, RALGAPA2, NFRKB, STAU2, NCOA7, POLE2, KRCC1, JTB, MTFR2, TBC1D10C, CDC34, APTX, CACNA2D2, ZBTB7A, OGT, PCMTD2, SLC14A1, RAD51AP1, INTS8, XPNPEP3, GTF3C5, ERBIN, MLST8, P4HA2, MAP2K1, ZNF226, FAM120AOS, OXR1, BRI3, P4HTM, PIK3CG, EXT2, YIF1B, GK, SAT2, ACSL4, CCND3, TRAPPC12, VPS29, SPG7, INTS6L, PDK3, GPALPP1, SMAD3, PGS1, TIMM9, HDGF, PBRM1, TRIP11, SLC35A2, EBP, DIS3L2, NPHP3, PIDD1, THAP6, PRKCQ, ERLIN2, PRKACB, AKR1A1, LINS1, UGGT1, NRF1, EIF3M, ARHGAP27, RHOQ, PYROXD2, TOP3B, NDFIP2, AMBRA1, P4HA1, TATDN1, PARP8, CAPG, ATP8B4, LRCH3, EXOC2, NEK1, MRPL55, PTRH1, DOCK9, ERCC1, MPV17, ODF2, VPS13B, ARMCX6, NSMCE1, DNA2, CMTR1, NEK6, ANKRD12, ARMC10, MYEF2, BDH1, CDC45, ZSCAN16, EPB41, ELOVL1, ATP5MC2, PWWP2A, JADE1, NDUFAF4, IL27RA, CIAO3, ELF4, ATXN2, ZBTB43, ADAR, CD4, RALGAPA1, CCM2, ISG20, CD82, ZKSCAN1, GON4L, SRI, CERS5, RAPGEF2, MLH1, YIPF1, SLC1A5, CRLS1, MFNG, TMPRSS13, RGS3, RNF7, RFXANK, PPP2R5C, NIPA1, RNF166, STX6, SEC13, TDP1, ARL6IP6, ABTB1, DENND1C, FANCD2, GEN1, AGPAT4, NCOR2, TESPA1, LTAP1, SRSF10, AURKA, SLTM, XRCC3, MTHFD2, RALGAPB, PSTPIP1, TNFRSF6B, ZNF780B, CTDSP1, FOXP1, ZKSCAN3, CYREN, DCUN1D3, C9orf78, RPAIN, FKBP7, TRIM5, ECI2, SBNO1, APLP2, KANSL1, RGS10, LRRFIP2, MICAL2, ZDHHC8, GIGYF2, MON2, ABLIM1, MAN2A2, RTTN, R3HDM2, RABGGTB, CD3D, NBPF15, BICDL1, CYRIB, PEX5, THADA, MUC20, DCAF1, CREM, H2BC15, EWSR1, SYNE2, CD28, FUT8, NIF3L1, LY96, PIGF, FLCN, UPF3A, PPP3CB, TEX264, USP28, TRAPPC10, TMCO4, TMEM165, IL18R1, CCNL1, ZNFX1, TSN, CASP2, ALG13, NCAPH, PTS, ZDHHC7, POLG, LPP, TNPO2, RARG, POFUT2, GPR180, ABHD17A, GSDMB, CENPU, IL11RA, CSPP1, MAD1L1, LUC7L3, PCBP3, HUWE1, FARSB, HMGCL, PPP6R3, AMPD3, PALLD, WDR27, LSM2, TAOK3, PMS2, MICOS10, BIN1, SLAMF1, ZC3H11A, BST2, TMEM116, GLUD1, ALOX5AP, TBC1D2B, RIPK1, NT5C3A, FYRD1, RGL4, EFR3A, PI4KB, PCSK7, DECR1, TRIM26, TUBG2, NOD2, FOCAD, RAB11FIP1, TNFRSF14, CDC26, MTF2, PCNX1, MIS12, ZNF783, EFCAB14, RIPOR2, MAFF, UBE2E1, GCC2, MED31, SNAP23, LST1, LCOR, CENPV, SGSH, CLINT1, FYCO1, ARMH1, BRD1, BACC1, DUSP10, ABL1, NQO2, IP6K2, HLA-C, CHRNA5, SLC66A1, GABPA, GOLGA4, TMEM94, TTC7A, IKBIP, LSM14B, ACOX3, KDM2A, S100A6, SCAI, LAMTOR1, TTC39B, CAVIN3, RPS6KB2, ZNF655, PARVG, BBIP1, NUDCD3, ADAMTSL5, PIGA, TIMMDC1, SMARCD1, INO80E, TMEM175, ODF2L, CDC123, SNRNP48, NF1, ACSL6, NSMF, RBMXL1, CD2, RBM10, DPH5, GMFG, CHMP3, DRAM2, UBXN2B, UBE2V1, STK40, POGLUT1, TTLL3, USP54, FRYL, TTF1, SETD9, MKLN1, MRPS28, ANKRD13D, GPR35, BCS1L, TRIM38, PPM1A, MINDY2, IQSEC1, RSU1, PISD, ST8SIA4, ZNF775, TMEM170A, NDC1, CDKN3, PIK3AP1, PABPC1L, PDLIM7, TUBGCP4, ZDHHC24, JAKMIP1, IL2RA, POMT1, SLC38A6, COASY, TANGO2, ZNF354B, IAH1, ANXA11, SRPK2, MTG2, MAML1, USPL1, FCHSD1, MOB3A, APOL3, PIGC, HDLBP, CASKIN1, ZNF562, FAM53B, TSC22D2, RFX3, UBAC2, SYTL3, CD53, LRRC8D, ZDHHC21, MYO1G, TEX10, CLHC1, ZNF37A, TRA2B, FIP1L1, COMMD10, ADHFE1, TMC6, GLS2, IFRD1, SKAP1, AUH, CAP1, KLHL7, RBM33, ATG7, PLEC, MMS22L, FAM24B, RSPRY1, NT5C2, FRMD8, GLMN, GOLGA8B, DESI2, TPCN2, ZMYM2, HMGXB4, BLOC1S6, STAG2, AGER, MPRIP, ABHD14A, ZNF846, TRIM25, PLEKHG5, CHLSN, ZNF547, NLRC5, MDC1, KLRC1, ANKLE2, SAR1A, DHX38, BABAM2, PPIL3, ITGB3BP, ZXDC, TNFRSF1B, CTBP1, APOL2, CYBC1, TRIM69, LYPLA1, RABL2B, ACAP3, ANKAR, TRIM59, TTC39C, NFKBID, MVB12A, MTO1, SNX17, ERP29, TSPOAP1, CORO1A, CORO1B, ACSF3, TMEM11, ST3GAL3, ACACA, PABIR3, WASHC4, PHB2, ACTR8, LMF1, SFPQ, CD27, ZSCAN30, DEDD2, THYN1, NAP1L1, MCRS1, SLC37A4, TMEM134, ETFB, VMP1, SLC6A6, PRAG1, TRIB1, MCTP2, PSD4, NET1, TGIF1, BRF1, RUNX2, THUMPD3, OGFOD3, DNAH1, RANBP10, ATAT1, MRPL37, VPS33B, MGME1, MRI1, UBP1, TANK, COL6A3, RBM25, PPP6R1, CLNS1A, KLHL22, SLC4A7, CASP10, PDE7A, NPEPPS, TFRC, GPC2, ALKBH1, CBX7, KDM2B, MAT2B, TMEM33, OLFM2, NDUFV2, APPL2, SIPA1L1, THEMIS2, IST1, TIAM1, SUMO3, ORC3, DHRS4L2, H6PD, ANAPC16, APP, ZNF599, DELE1, SMIM7, AP1AR, RWDD1, NCOA2, CIBAR1, TMX2, ZNF256, INSIG2, GPR137, TRIM56, APAF1, AHI1, PCBP2, RNF38, REPIN1, RCAN3, TBCD, CNOT8, KRT7, RBX1, BCL11B, GLIPR2, GTF2A2, HSF4, CYB561A3, GCNT1, ENTPD4, CENPK, PHF8, B4GALT3, TIA1, POMGNT1, CWF19L2, SH2D1A, TRAP1, NR2C1, PNPLA6, TMEM143, ATP2B4, R3HCC1L, HNRNPH1, TPM4, RPS14, ASXL1, RRM2B, CTDSP2, SCNN1D, DMTN, PKM, WDFY2, OSM, ARFGEF1, PKP4, GNLY, PCSK4, PIH1D1, HSPA8, PDXDC1, YARS1, NIPAL3, SPINDOC, LPCAT2, WAPL, ZBTB40, SGSM3, INF2, DNAJB6, MIS18BP1, LMAN2L, NFKBIZ, BCL6, UBFD1, N4BP2L2, TMPO, FBXO28, PRCP, MVP, MBOAT1, MAPKAPK3, AURKB, VTI1B, TENT4A, FOXRED1, TAB2, TNFAIP3, RANGRF, HMCES, USP34, NCAPG, BMI1, ECE1, USP35, ZNF133, USP53, CAMK2G, INPP5A, BTBD2, HYOU1, MZT2A, LRRC28, SLFN12L, SF1, CAMTA1, ERCC6L2, NDUFA3, RNASET2, ZNF235, BUD31, PARK7, CYP2R1, RBCK1, ISG20L2, SATB1, NEK7, SMAD4, ZFX, SLC7A6, VRK2, TARBP2, PPP1R12A, PHF12, PSMC5, ZBTB35, RBPJ, CEP63, KLHL24, CNOT1, TUT7, INPP5B, AHNAK, TMEM243, COPZ1, PXMP2, HSD17B6, ARHGAP25, VPS13D, DNAJC25, COQ4, PSME3IP1, USP22, TRIM39, PREPL, RDM1, DEAF1, PVRIG, STX8, MEGF8, RNASEK, NFE2L1, LZTS2, SCLT1, NRDC, SEMA4D, REV1, SENP5, SUB1, PHPT1, MRM3, AKAP13, UVSSA, FMR1, LRRC8C, NOL12, RHOH, CREB1, ARPC4, GTPBP1, GIN1, WDR55, AGAP2, COA1, PLCB2

Column: pone.0144409.s013.xlsx-U2AF2RIPSeq_DiffBoundGenes-Symbol
Caption: analysis was performed as described previously for RNAseq and the results are shown in **S4 Table**  List of genes differentially bound to U2AF2 upon activation of CD4 T cells.(XLSX)  Click here for additional data file
Genes (1846): ZNF75D, VLDLR, WDR81, ZDHHC2, NXPE3, ZHX3, TSHZ1, ATP13A3, ALS2CL, OSBPL8, DDX60L, ZSWIM6, FBXO3, TNIP3, ZNF362, MAX, PNMA3, FRMD4B, WHRN, ATF7IP2, FXN, PPP1R15A, SNX19, BCLAF3, BNIP3L, CABLES1, IFT54, CYB561, IFIT1, SMG5, SP2, NPAT, CTH, BICD1, LTB4R, STK3, ZNF641, KIF2C, KIF2A, SLMAP, SYNGR1, KSR1, GPR35, PIGA, PARP9, PAM, HOXB9, SANBR, HPCAL1, TMEM229B, WARS1, GRIN2C, SWT1, EEF2, PCK2, CD200R1, PIK3C2B, ESPL1, PTPRCAP, HPS4, SMOX, TMEM154, TPCN1, SYNRG, KIF20A, IFNLR1, ZBED2, ZBTB7A, ZNF282, GBE1, TSPAN3, XKRX, RUVBL2, SRD5A3, LLPH, ATOSA, BUB1B, IPCEF1, ZNF462, TRAF4, RGS1, SLC27A2, GPR87, MUSTN1, ZNF704, AGO2, DPYSL4, PLS3, ARMC2, APEX1, ANKEF1, SH2D2A, NGLY1, ANKRD44, EMILIN2, ARL6IP5, DDR1, LAG3, LZTFL1, NFAT5, INPP4A, TRAP1, NCAPD2, QSER1, THEM4, STMN3, C1orf162, APOL6, CTSC, PRKAA1, PMCH, CUBN, NAA60, ZNF440, BLZF1, ERCC4, MEX3B, RGS2, ALOX5AP, PSAT1, PLEKHO1, SLC5A3, SRC, ANP32A, GIMAP6, PRMT2, PDLIM7, LPGAT1, LMO7, VSIG1, MAP2K6, CFAP184, PDCD1LG2, RAB27A, CD5, PACSIN3, FMR1, POU2AF1, IL1RN, PPIP5K1, OXCT2, RASSF2, TRIM44, ZMIZ1, ANKRD55, SPACDR, ZNF708, TMPRSS3, COL27A1, ZNF507, CBS, USF3, RABEP1, PROC, GNAO1, TBC1D9B, KAT2B, STK26, XYLT2, JUND, PDE8A, CXCL9, CASP7, ADAM8, GSS, UXS1, RYBP, ZNF564, PCBP3, CPT1A, MYO1F, CD276, TAB2, TOX2, SCML4, COMMD9, ENDOD1, HSPA1B, DHRS12, ASXL1, STIM2, PIP5K1A, YAF2, STYX, XPC, MZB1, TET1, FASLG, TTC13, GIMAP1-GIMAP5, KCNJ1, RUNX3, BID, USP46, TRAF3IP2, FGFR1OP2, JAKMIP2, EXOG, CTSL, TMEM39A, PRRC2A, DCUN1D1, CACNA1C, PARP11, POFUT1, GALNT2, INHBE, RCBTB2, METRNL, HK2, GBP6, MAF, PPIP5K2, DUSP4, TTN, SETD7, IL2, TNFRSF8, PPARGC1B, ZNF91, SAMD9L, DUSP16, HELB, SLC3A2, PTPRF, DAAM1, PIP5K1B, ARMH1, SFI1, ZHX1, SH3BP5, AHCY, SLC6A6, SREK1, BTBD10, MEGF9, FLOT1, LIME1, CPLX2, KLF12, CSNK2A1, ZBTB32, ITSN2, FMOD, TRIB2, ATP8B1, SLC35E4, ARHGAP5, FAM169A, ATP8B2, LMNA, ATP8B4, AK2, VDR, NPTX1, ABCB7, MAP4K4, SMC6, APOBR, AP5M1, NR3C2, LAMB3, IKBKB, MX2, NEMP1, BMP1, CSGALNACT1, NOB1, DTHD1, HAVCR1, MTX3, TIGAR, IRF5, P2RX1, PKM, ITPKC, ARHGAP26, ZNF441, NAPSA, KCNA3, ID2, ZSCAN25, IL12RB2, TOP1MT, ATP9A, MYO5C, SNRK, FAM171A1, TIAM2, SPRY1, EIF4EBP2, USP42, CLIP1, ZNF780B, SEMA3B, HSPH1, LY9, IKBKE, ZFHX3, CELF2, PMPCA, ASIC1, ALMS1, IL2RB, GPX1, CUL2, KISS1R, CSRNP1, RIPK1, PBRM1, RGS3, MLLT3, ARAP1, GNA12, VNN2, SUSD1, USB1, TNIP1, SBF2, OLFM2, PPP2R5B, TNFSF9, GBP1, CHST12, CXCR5, ZBTB17, IGSF3, ATP2B1, STK17B, RHOU, TTLL11, FSCN1, AGRN, TLK1, SLC7A1, TENM1, MAP2K3, FEZ2, TRIM14, PTPN6, CNKSR2, MINDY1, ZNF81, CEP162, RAP1GAP, KCNG1, ZDHHC9, PSME3, VGLL4, PIF1, SVBP, PHC1, OPLAH, RYR1, GRINA, ADAP1, BNIP2, POLE3, F5, RSBN1L, PHLDB2, CROT, STS, P3H3, CNTROB, PDP2, CACNA1I, HDGFL3, TPX2, XAF1, SMARCD3, CCDC197, DNAJC10, BACH2, PIGK, HDAC9, CTTN, PDE1B, BCKDHA, CYP2U1, ZNF280D, VWA7, PCSK5, CBLB, ZNF692, ANK2, KIAA0040, DPCD, SLF2, DNAJB4, PYHIN1, CCNB1IP1, PTMS, DHCR7, CAMK2G, ETV6, VPS33A, C6orf89, MX1, TKT, ADTRP, MAST1, CD244, TAOK1, TNFRSF18, AK5, PPFIBP2, PPP1R13B, COL6A3, CD3G, KRAS, ORAI2, APOL2, LOC728743, RGS16, RBM45, TRAT1, CNOT4, MBNL2, IFFO2, PTPN14, USP13, FKBP5, DDHD1, WNK2, RND1, PCYOX1L, ZNF791, EIF2D, AARS1, SLC6A16, RHOBTB2, SLC40A1, IL3, UBXN2B, CARD6, XPOT, LTB, FMN1, PRKCA, EPS8L2, ALAD, SAMHD1, ATP2B4, CYP4V2, PANX2, ZNF644, ZNF480, IRF2BP2, TSPAN32, ZFAND4, AGTRAP, UTRN, SLC12A8, RB1, TMPRSS6, NEFL, DPYD, CRACD, EFCAB14, FAM111A, ZNF428, SMARCE1, TAS2R14, NACC1, ALDH1L2, RYR3, NCOA5, STX1A, TRIM56, DNAL1, GALNT1, MXD4, ANKRD33B, TIGD2, SLC25A20, EMC9, SEMA4A, DLEC1, CRKL, GRAMD1A, ARG2, BTBD3, PTGIS, AIM2, EPSTI1, GBP5, CDC20, SLC16A3, IER5L, HDC, EHD2, TNRC6C, DLG3, TNFAIP3, L3MBTL3, TNFRSF9, BTBD7, STX3, AQP3, VEGFA, TRIM69, VPS36, BMERB1, GPR22, WWP1, FADS2, ZNF117, VIM, SHMT2, WASHC2C, NINJ1, ATMIN, ASCC3, HSPA13, CARS1, USP22, TCEAL8, MICB, JHY, MAP3K1, MAN1C1, BORCS7, NMT2, DPH6, P4HA2, OSTM1, TRIP10, HEMGN, PYCR1, LIMA1, DENND1B, GNA15, CEP63, DAPK1, CIITA, BCAT1, CASP8AP2, TXNDC9, EPB41L5, TXNDC16, SMCHD1, PLAT, CCT7, NCBP1, CNPY4, CD22, FOSL1, LPIN2, HILPDA, TDRD7, STC2, F2RL2, AK4, ZNF101, TNS3, ANPEP, ANKRD37, AGAP3, B3GAT1, ANK1, MYO1E, RCBTB1, MTAP, KIFAP3, FASTKD4, ZNF92, SERPINE2, TPP2, YEATS2, DTX3L, SLC8A1, EIF2AK2, LGALS3BP, GMPPA, TAOK3, CELSR2, IL12RB1, PDGFRB, TPI1, SERPINH1, CCDC92, GAPDH, DOP1A, IL1RAP, ZNF611, ZNF549, CEP135, INSM1, ANXA2R, DDX41, ANKZF1, B3GNT5, FOSL2, PRG2, KDM6B, CSNK1E, BICRA, FRS2, IRF1, NFATC1, HMGB1, ANGPTL4, NMI, FRMD6, STAT5A, AMER1, IL10RA, DHRS9, IQGAP2, EIF4H, CD70, IL21, PATL1, STIMATE, MYO1C, ALDOC, PRSS23, DIXDC1, ASAH1, BCL9L, ROGDI, TSKU, ZFP14, MVD, SRPK2, SLAMF1, SERINC5, CD180, RANBP10, CKS1B, PPP1R3B, PIK3IP1, MYO1D, ETV4, HSD17B7, TCHP, CPM, EIF4EBP1, SLC37A3, RBAK, TLE4, NKD1, DOCK6, LINGO3, PMAIP1, SNX9, GPN2, ANTXR2, CDR2, EFNA3, ZC3H12D, AMIGO1, CABLES2, SYTL2, MYC, PARP14, ZNF302, ARHGEF11, ULK4, BCL6, ZNF260, ADD3, XIRP1, EEIG1, LTA, FADS3, SLC35F6, DCAF17, LDHA, CCR9, ZNF354B, PPP1R16B, SHF, CD101, UBE2C, INSIG2, YARS1, TRMO, CELF6, DDIT4, TEAD4, SERPINA1, PDCL3, IGF2, PTGER2, C17orf107, SETX, FMNL2, SRGAP3, IPMK, GK, NHERF1, KATNAL1, CDT1, CELSR3, DISC1, TLE3, ZBTB7B, TMEM92, SULT1B1, CD72, EGR3, CEBPB, PTPN3, ATAD2B, NSL1, RNF19A, MMP25, C3AR1, TXNIP, ACKR3, SAMD12, IRF2, ITPR1, KLHL5, OAS2, SEC62, TERF1, FRY, TIMP4, PALLD, PLAAT4, GPR68, CPD, GPR174, NR4A2, GIMAP1, TCEA1, KDM4B, CDC14A, CLEC2D, EED, CEP85L, CD96, TCF3, ITM2B, RCSD1, TRIB1, CCDC6, CCSER2, ITGA11, RASGRP2, EDEM1, CCNB1, PXN, UTP3, LRRC8B, ERAP2, ABHD4, CCDC97, AKAP7, TUBB6, GIMAP8, PGK1, FYN, RASGRP4, COQ8B, DDX46, ATP5F1B, PSME3IP1, UBIAD1, WDR45B, UHRF1, FHOD1, FAM120C, CD7, CDKL1, ADA2, SIGLEC10, CPEB4, PKD2, ALDOA, ZNF449, SRP68, FYTTD1, CYLD, WSB1, KIAA1549, MYO5A, APC, CYP51A1, SQOR, BICDL2, STARD8, ADRA2B, NFKBIA, OSM, TTC39C, SLC25A45, MET, FERMT2, CHMP7, CTLA4, SAMD9, SYNJ2BP, CCR1, TDRD3, ZNF460, GABBR1, NUCB2, USP25, PPP4R3B, MYD88, ZNF165, NFKBID, PLAGL2, ASH1L, DYNC2LI1, H2BC11, HMGCS1, CASP2, AURKA, SLC7A5, NHS, ARSA, ICAM1, NKTR, MAGI1, CSF2, SH3GLB1, ERP44, CARD16, OXNAD1, DHRS3, RTP4, LBH, SECTM1, F2RL3, BSPRY, SLC6A9, STAT3, PGAM1, CD82, LANCL2, FBXW8, PRR5L, GSDME, PCMTD2, HAVCR2, TTLL4, CASP8, CASP4, MAP1A, VDAC1, TSPAN5, SURF4, SPON1, TULP4, CAMK4, MCOLN2, DUSP1, ZFP62, PPP1R26, POLR1E, RRAD, IPO5, TMOD2, PARP12, TAF1B, ZMYM3, N4BP3, NAA40, OGT, AFF3, HSPA6, TMEM45B, DLG5, EMP1, DPF3, EMB, GALNT18, TMX4, C16orf54, ERBIN, SP140L, BHLHE40, MACO1, TADA3, BIN2, RSU1, PDP1, TSPYL2, SNRPA, CFP, TRAM2, BFSP1, RBM10, TREM1, GAB3, C1orf198, ECE1, NFKBIL1, SENP6, PBXIP1, ZEB2, FAM78A, DBN1, ZMYM2, STARD4, HSPG2, SLC29A1, CCDC66, IGLON5, FOXB1, MEX3C, CALHM2, PHLDA2, ZNF652, STX2, PLXNA3, GIMAP7, NFIL3, CTSS, RASSF3, PDE3B, LRRN3, RSAD2, SH2D3C, NOD2, BCL2A1, TMBIM6, ZNF768, PARVG, DACT3, IGSF9B, SLFN5, SESN2, DVL1, PIM3, NUP35, NOL3, HOPX, ATP6V1E2, CMPK2, TUT4, ETFB, GNAI1, TGIF1, HERC1, FSTL3, CCNE2, ITGAX, ZNF737, MYO1B, DOT1L, PIK3R1, IFNAR1, CCR2, RHOB, GEM, CAPN3, NRSN2, TSPAN18, HUWE1, EGR1, CYSLTR1, ACAP2, MYO1G, LAMP1, KIF3B, PRDM2, DOCK3, TRIM52, FGFBP2, TPRG1, TDP1, ZFP90, APBB2, ATRX, CCDC112, VPS4B, LSS, HOXB4, R3HDM1, APOL1, KIAA1671, DRC2, ELF2, CCNG2, SRGN, TNFSF10, TNFSF13B, HERPUD1, SCARB2, MBP, AUH, TAF3, FAABTP, ETS2, AUTS2, RRAGA, JARID2, RUSC2, EFR3A, MGAT5, WIPF1, NFE2L1, CDCA7L, RUNX2, ARID5A, FHL3, GPAT4, IFI6, SINHCAF, CCDC146, CASP1, SAMD4A, SMTNL1, MAP3K14, SAMD3, RBPJ, SLC43A3, DPP4, ATP6V1C1, NELL2, PHEX, RXRA, SHOC2, POFUT4, BCL2L11, DOP1B, TANK, TRIM22, RNF122, RAB29, LRFN1, PLIN2, PHKB, SLFN12L, SEMA7A, PIP4K2A, SLC2A3, MCM6, BCL2L1, REEP2, ZNF41, IFT172, STOX1, ZNF484, SIGLEC12, RASGEF1B, TNFRSF11A, GTF2H4, CDC25C, CORO6, SMS, LIF, KLK1, F11R, PLK2, GPA33, TADA2B, FAM76A, ZNF33B, CEACAM1, NR4A3, C5orf63, PAG1, MAN1A2, JAML, MTHFD2, DCLRE1C, ELK3, SEC24C, CTR9, DPH3, BEND5, ICAM5, DHX32, MYH10, EFHD2, ACTN1, MACF1, IFI44, TNFAIP1, ANKRD34A, LAIR1, ADAMTS10, FLT1, CDKN2A, ERP27, PTGFRN, SEC14L1, PPP1CB, PHB2, BAG5, CA12, EVI2B, LCOR, HKDC1, ADCY7, DGKI, SMTN, TRAK2, DDB2, PARVB, PPP1R12A, PROB1, GCNT2, CBFB, BCLAF1, ZNF574, STEAP1, RNF26, POLR1F, CLDN12, TRIB3, TCEANC, MICALL1, INSIG1, SLC8A3, TUBGCP5, SYNE1, MPP7, MAPRE2, TC2N, UBLCP1, PEDS1-UBE2V1, DNM1, EIF3D, RPAP2, CST7, IGF1, HSP90AB1, MICAL2, PRAG1, RSPH3, VPS50, ORMDL3, MICA, XYLT1, GAL3ST2, PSD3, ZNF782, PRF1, HIVEP3, ARB2A, GBP3, REV3L, PLK1, STK38, ZBTB44, ZNF407, ASCC1, USP18, EVI5, HACD4, MBOAT7, ITK, CCRL2, DDX60, SNPH, OPTN, PHC3, ZNF410, BRD10, IKZF3, ZNF69, PDCD1, RIGI, GPR19, NIBAN1, PFDN1, BARX1, OSBPL10, ENOX2, UBE2Q2, GPR84, NRIP1, KRCC1, IL4I1, TXK, SELPLG, CPNE1, TSPAN14, ICE1, HLA-DRA, TRIM62, UPK1A, MORC3, GPSM1, PCNX2, LAYN, SP110, KIAA1217, BNIP3, NAAA, GIMAP2, RUMY1, GZMA, OGN, THEMIS, STAT1, GSTA4, E2F7, YTHDC2, CPQ, ANK3, ENO2, CKB, INTS6L, RNF187, SGPL1, FAM131B, SERPINB6, PAQR8, CUL7, ATF5, DNAH11, SIRT3, OTUD7B, KLHL15, NOL4L, NCAPH, SNX29, CTIF, GEMIN4, PLOD1, IL13, LMAN1, SFXN1, C3, LRRN2, SLC12A7, UBE2R2, DHPS, PFKFB3, SSX2IP, MNMIP1, GPI, PHF23, DNAJC18, HK1, ITGA5, TXLNB, RXRB, FAM153A, MEGF6, ZNF395, PLXNB1, GIMAP4, IARS1, PTGIR, CXCL8, PDE4D, GSAP, MTHFD1L, PHF20L1, CCDC191, HAUS3, NEB, SLC39A14, PDS5B, HSPA2, PURA, IFT57, PTTG2, ENO1, CHAC1, GLA, THG1L, SLC7A11, IL27RA, REL, CIART, CTTNBP2NL, SLIT3, AFAP1, MYBL1, KLHL42, POU2F2, TRANK1, CD47, UPRT, TNFRSF4, SAXO6, RIMKLA, E2F2, MXI1, BBC3, VRK2, ZNF350, FDFT1, SLC41A2, OAZ1, ITGA6, CDKN2B, POGLUT3, YBX3, KLF3, HYCC1, TGIF2, TRIM25, ADM2, CAVIN3, ZBTB38, TBX21, EPHA4, SLC38A7, BATF3, TMEM138, G0S2, APBA2, MAPK12, MGAT4A, GRAP2, HROB, EPOP, IFIT5, DUSP3, ATM, ARMCX3, INSRR, KIAA0232, ARRDC3, IL17RB, GRAPL, NCF4, MEOX1, AMPD3, OAS3, ADGRA3, ZNF75A, STK38L, KPNA3, KCTD5, TNFSF8, EXOC2, RDH10, SREBF2, CDK5R1, USP15, LIMS2, PIK3R3, PRKACB, TNFSF12, OMA1, CLDND2, SERPINB8, CRTC3, PLXNA4, EIF4E3, ARRDC5, SFXN3, CLIC4, ZNF280B, ZNF605, SYTL3, SDAD1, ODF2L, EPC1, DYRK3, GPR155, HAPLN3, SLC9A9, ZBTB16, CFAP44, RUFY3, NDFIP2, MRPS26, SLC41A1, PNMA8A, ARHGEF3, CFAP45, IRF8, CCNI2, DIP2C, AHI1, LDLRAP1, ZMAT1, CRYBG2, TSC22D3, STX17, CALM1, SLC17A9, GAB1, PDK1, IZUMO4, TPP1, DMXL2, CTNNA1, TMEM123, GAN, GPS2, EML2, RSPH4A, N4BP2L2, MCAM, EXOC6, FURIN, PDE4A, GGCX, LRP1, VPS13A, ICE2, SCD, CRYAB, LRFN2, TAS2R13, CLEC2B, TMEM200A, KCNN4, TLR1, MPZL3, NEK1, ST6GALNAC1, ASNS, RFC5, CD109, ZDHHC3, PFKM, PPHLN1, SERTAD2, CTSO, CCR5, SYT11, PARP4, LONP1, SYNE2, EPRS1, HEMK1, ARID2, PDK2, CCDC141, PCMTD1, PHKA1, MAP3K5, TGFBR1, LHPP, ZFAND2A, SENP7, ZNF487, YWHAB, SEC24D, STAM2, RPS6KC1, SLC66A3, PGGHG, ACE, ERC1, ZNF718, LNX1, CD2AP, NLRC3, EPB41, TCAF2, IFI44L, BICDL1, THBS1, GRAMD1B, JUNB, GPR75, IL21R, RFLNB, GBP4, GCLC, SQLE, RGS5, FNDC9, PSD4, CAVIN1, RPS26, RNASEH2B, NKG7, PPFIA4, KRT72, GTF2IRD1, SLC25A35, NAMPT, KIDINS220, NIN, FASN, KCNK5, TRIM26, PHPT1, IL2RA, CPLANE1, EDARADD, KLF2, CDK6, GABPB2, FCHSD2, OTULINL, VSIG10L, ELK1, SPTLC2, SAMD8, EHD4, NIM1K, BCKDK, EPAS1, HACE1, C1GALT1, DUSP2, EFCAB3, B3GALT2, NAB2, ZBP1, CORO1C, NUP62, ZBTB24, GEMIN5, DNAJC3, KMT5C, PLTP, ZNF697, IFIT3, STRIP2, PHLPP1, ARHGAP19, SOCS7, ERV3-1, SAP30, RPS6KA3, DOCK9, ARPC5, OGFRL1, RAP2A, CREB3L2, PARP3, TANC2, BCL9, CD200, MPZL2, PTPN4, CAMK2D, STAT5B, MYO1A, DNAJB1, LDOC1, ZC3H12C, THOP1, HEATR5A, STAMBP, PFKP, MID1IP1, DNAJB2, CARMIL3, CCDC69, MYCBP2, MRTFB, GZMB, NOL9, CYTH1, BAG3, PARP8, ELAPOR1, IRAK4, CCDC91, ST3GAL5, PTPN12, ANAPC13, APOL3, TTC1, KMT5B, SLC38A2, CAPN2, VSIR, SPAG4, FOXP4, SBSPON, RBPMS, CRIM1, ATP6V1G1, IGFLR1, PLCL2, MYOF, SLC22A23, RNF121, ZFP3, FAM111B, RASAL1, SELL, CAMSAP1, ZNF468, RILPL2, ZBTB7C, ABHD13, MAK, P4HA1, PER1, CHIC1, ELL2, SOS1, MRPS2, PATJ, CBLL1, VPS13B, RORA, ALAS1, EBI3, FLAD1, HDAC7, FAM162A, BPNT2, NRP2, IL23A, ARFGEF3, FAH, CPSF2, MUC4, NTRK1, SPINT2, RUMY4, SPAG5, PLAC8, SPRING1, GYS1, LPAR6, SPINT1, SLC9A7, ARF1, BAZ1A, HOMER1, PLEKHG3, PDE4B, LMF1, FYB1, ZNF510, RAB11FIP1, TNFSF14, PHGDH, CCHCR1, ZMYM1, CTC1, RASGRP3, ZNF80, KCNC4, DIDO1, MVB12B, RGCC, TRPV2, TUG1, EME1, ZNF845, NELFCD, DUSP5, CLSPN, APOBEC3B, MYO18B, IQGAP3, IER5, XCL1, CLMN, KANK1, KIF1A, CYP27B1, CCL3, TMEM50B, PTGDR, SIPA1L2, KRT73, ERMN, GARIN3, RUFY4, TRIM21, GPD1L, HMGA1, CCDC180, HES1, FLI1, NCKIPSD, CLU, PLEKHH1, EML4, SETBP1, HEG1, WEE1, GPX4, INSYN2B, RAPH1, RESF1, ACADSB, REST, OTUD5, ADGRG1, ARL4D, TNXB, SORL1, ZMAT2, LMBR1L, LRRC32, ARHGAP25, WHAMM, TOMM34, CIDEB, IER3, PPME1, ZNF700, ELAC1, TAGAP, ANKLE2, ELFN2, TENT4A, ZCCHC10, XYLB, SH3BGRL, RAB13, TNFRSF10A, EEF1A2, SPART, WASF1, NBN, MBNL3, RASA3, RFTN1, AKAP12, TBKBP1, ZMYND11, ATF3, ZPR1, SLC1A5, ZNF780A, PPP1CC, VIPR1, SLCO3A1, PARP15, SMYD5, RPS6KA1, SCAF11, WAPL, KCTD11, DNAJC12, PLEKHA7, SPTB, BAG6, TRPM2, HSPB1, XPO5, CYB5R2, ACTR1B, TPM2, GOT1, CAMLG, ZNF583, GDAP1, HNF1B, GOLGA8T, MBD5, NUFIP2, SIAH2, TANGO2, CAMK1, TPMT, ID3, IRF4, ZNF32, ZNF212, CNN2, VWA1, C3orf62, HAX1, ARL4C, PELO, SLC43A1, ALKBH5, CAMTA2, GPR108, IL17RA, SHC4, EGR2, IQCE, SPRY4, PIK3AP1, C11orf21, AIDA, KLHL29, ITPKA, PLCL1, MRPS18B, SDC4, OBI1, ADM, FKBP4, CREM, CHD9, HERC6, CCP110, TNS4, SOX8, TMCC2, SNX33, NCOA6, PFKFB4, BAZ2B, EDEM3, CD4, SMARCA2, RNF103-CHMP3, GPT2, C9orf78, SERPINE1, SIPA1L1, AGFG1, PPAN, IL7R, CCL4, AEBP1, RIPOR2, MT3, ARID3A, UTP14C, NLGN2, ADAM9, MBOAT4, ARRB1, CALD1, SP100, NFKBIE, PSRC1, MDGA1, EHBP1L1, RNF208, SESN3, SGMS1, SVIL, RAP1GAP2, PHLDA1, CACNA1H, LTBP4, OCSTAMP, MAOA, ABCB6, SAT1, HELZ2, HSPD1, UBALD1, RBM47, GPATCH2, SLC2A1, CDCA8, DUSP6, SNAP29, CHSY1, IL31, PTPN18, RBM43, PAN2, MIA3, GZMH, WWC3, NR4A1, PCYT1A, ZNF816-ZNF321P, ZFP41
